Paper: PMC3657188
Gene lists read by software from the paper's tables and supplementary files (Rummagene). Names were converted to human gene symbols, whatever the organism studied; row order is not kept.

Column: mmc1.doc-0-Gene_Symbol
Caption: Supplementary Table S1Known genes with at least 2-fold change between MCF-affected and control tissues in either kidney or lymph node. Fold-change in gene expression (FC) and p-values adjusted for false discovery rate (pf) are listed for kidney (K) and lymph node (LN) samples, in order of greatest fold-change in either tissue. Where FC and pf data are not present, the corresponding gene expression changes were not found to be significant at the 99% level
Genes (224): CHI3L1, SCN4B, TNFSF13B, DSC2, CST7, DAB2, SLAMF7, VPS36, STK26, PRKCB, FCGR1A, LCP1, BAZ1A, CYBB, CCNB1, HSP90AA1, FLRT2, TIMD4, GBP4, ARHGAP30, MXRA7, C1QB, SRPX, LIPG, GPM6A, CLEC2D, NCEH1, IFI16, B2M, MME, PLEK, ABCC3, C3, C1QC, ANKRD22, ZMYND12, PROS1, SAMD9, HCLS1, IRF1, CXXC5, LAP3, GIMAP7, ADM, SELL, PEX5, ZAP70, RORC, ARHGDIB, ASPDH, CLEC6A, ELL3, LY9, PTPN22, PDXK, TMEM156, MPEG1, HCK, CD3G, CD74, FKBP4, SAMSN1, CXCR6, ERBB3, PDIA4, TMEM37, TAP1, CD3D, TLE1, AIF1, MT2A, CTSS, P2RY10, PTPRC, CAPRIN2, CD2, ORC1, LAT, SLAMF8, TMSB10, TRAF3IP3, HSPH1, F13A1, CXCL10, XDH, APBB1IP, LCP2, TTC36, LY6D, CD14, SELE, BUB1, SPARCL1, KLF4, CD83, SHISA3, SLC25A5, APOC2, TIMP2, ITGB2, CD53, INPP5D, CCL20, ITGB7, GSTA1, DUSP1, NKG7, MYO1F, ADCY7, IRX3, CD68, CD84, RGS10, CCL21, CTSH, ASPM, CASP4, SH3KBP1, PARP14, FERMT3, PLBD1, PKIG, CCL8, IKZF3, TRB, NCAPH, RNASE6, BIN2, IL18, NCF1, ITGAL, CD69, CORO1A, CD40, FBXO5, NAV3, GZMB, HVCN1, SKAP1, CDCA2, IRAG2, SMC2, WDFY4, MEOX2, POLE2, MSR1, PSMB10, PLXNC1, LAPTM5, PCK2, NAPSA, CTSW, CD86, NMI, TGM2, PCLAF, CENPF, NAA50, FCGR2B, CD48, DAPL1, CLEC4G, C1S, RNASE1, APOM, SLC11A1, AURKA, SLAMF9, PSMB9, SCD5, TIFA, DMBT1, MEST, SEMA4A, TOX2, RAC2, CAPG, C1QA, DDO, GMFG, ECRG4, MRM1, FAH, CD8B, LPXN, SLC16A6, ACE2, ALOX5AP, CLGN, ERCC6L, TPX2, CD180, DHRS12, DTNB, CYB5B, BCL2A1, DOCK10, SDC2, CCL19, ESPL1, UBE2S, GBP5, PSMB8, HOXA9, TAP2, MKI67, COL12A1, MSRB2, ETNPPL, PSPH, SOD2, TEX12, SLC27A2, LCK, CD44, MS4A1, AKR1C4, CDH2, BIRC3, LAG3, APOH, CH25H, SPP1, MELK

Column: main.nxml--Gene_symbol
Caption: may be illustrative of the major changes in gene expression that occur in MCF (**Table 2**)  Known genes with at least 2-fold change between MCF-affected and control tissues(A) Genes significantly up-regulated in both tissues of MCF-affected animalsGNLYGZMHCXCL11UBDCCL4CD8ACCL5PLAC8IDO1CCL3OASLHOPXFCGR3AWARSIFNGRRM2PRF1CKS2SH2D1AMTHFD2LMNB1CCR5PPA1NCAPGISG20CDCA8NUSAP1CD96TOP2AUBE2CCCNB2CRELD2
Genes (32): CD8A, CXCL11, UBE2C, CCL3, SH2D1A, PRF1, UBD, GZMH, RRM2, CCNB2, CD96, CCL4, ISG20, WARS1, GNLY, NCAPG, CCR5, HOPX, LMNB1, PLAC8, IDO1, PPA1, CRELD2, CKS2, MTHFD2, IFNG, FCGR3A, CDCA8, CCL5, TOP2A, NUSAP1, OASL
